Paper: PMC12735273
Gene lists read by software from the paper's tables and supplementary files (Rummagene). Names were converted to human gene symbols, whatever the organism studied; row order is not kept.

Column: materials-18-05528.nxml-Table_9-Group
Genes (6): GPANK1 BAG6 PRB3 C6orf47 MSH5 CLIC1
